Paper: PMC10121546 (part 2 of 2)
Source: Rummagene, which extracts columns of genes from supplementary tables. Genes are given as human symbols even where the study used another organism, and not in the table's order.

Column: 10142_2023_1050_MOESM2_ESM.xlsx-Table_S1f_WT_Dist_80v65-Unnamed_1
Caption: ≤ 1.5 fold change (log2 ± 0.58) and an adjusted p-value ≤ 0.001 (Tables **S1**)  Supplementary file2 (XLSX 8206 KB)
Genes (8): ASPA, ELAPOR2, GPRC5A, LUZP2, SFTPB, SLC26A9, SLC34A2, TMEM229B

Column: 10142_2023_1050_MOESM2_ESM.xlsx-Table_S1g_WT_Dist_100v80-Unnamed_1
Caption: ≤ 1.5 fold change (log2 ± 0.58) and an adjusted p-value ≤ 0.001 (Tables **S1**)  Supplementary file2 (XLSX 8206 KB)
Genes (90): ACTA2, ACTG2, ADAMTSL4, ADGRD1, AIF1L, ANGPT2, AOX1, APBA2, APOB, ASPA, ASTN1, BAG3, BCAT1, CDCA7, CFH, CLDN18, CLIC2, CLSTN3, CMYA5, CNN1, COL28A1, COL4A3, COL9A3, CRABP2, CXCL10, CYP17A1, DHRS3, DIO2, DOK4, DPEP2, ENPP5, FABP2, FBP1, FGF18, FGF7, FLNC, FLRT3, FMO1, GABRA3, GPR176, GPRC5A, GPRIN2, GREM1, GSTA1, HS3ST3A1, HS6ST2, HSPH1, ICAM1, IGFBP2, KCNJ2, KL, KLF5, LMO1, LTBP2, LUZP2, LYVE1, MEGF10, MFAP4, MX1, NR3C2, NT5E, NTN4, OAS1, PDYN, PHLDA1, PLN, PTHLH, PTK2B, RIGI, RSAD2, SCUBE1, SERPINE1, SFTPA1, SFTPD, SLC1A1, SLC34A2, SLC39A8, SLC6A15, SLC6A6, SLITRK6, SPARCL1, SPRY3, SSC5D, ST8SIA5, STBD1, STX11, TMEM229B, TRPC3, WFDC1, WNT7B

Column: 10142_2023_1050_MOESM2_ESM.xlsx-Table_S1h_WT_Dist_120v100-Unnamed_1
Caption: ≤ 1.5 fold change (log2 ± 0.58) and an adjusted p-value ≤ 0.001 (Tables **S1**)  Supplementary file2 (XLSX 8206 KB)
Genes (164): ABHD3, ADAMTS18, ADAMTS2, ADAMTSL4, ADM, ADRA2A, ADRB1, AIF1L, AKAP12, ALS2CL, AOX1, AP3B2, APOB, AQP5, ARPC1B, ASPN, ASXL3, ATP13A4, AURKA, B3GNT8, BCAM, BMP6, C5, CA4, CABP5, CCDC85B, CCNF, CCRL2, CDCA3, CDCA8, CDH15, CDH2, CDHR2, CDKN2B, CFI, CFTR, CHRM4, CIITA, CITED4, CLEC3B, CLSTN3, CNMD, COL11A1, COL2A1, COL4A3, COL8A2, COLEC11, CPO, CRMP1, DDC, DENND3, DNA2, DPEP1, DPEP2, DPP4, DTNA, DUSP1, EDARADD, EMCN, EPAS1, EPHA10, EPHA7, EPS8L2, ETV5, EXO5, FAM162B, FBN3, FCN1, FGFR2, FMO1, FNDC5, FOXP2, GSTA1, GTSE1, HIGD1B, HMGB3, HOPX, HPRT1, HPSE2, HS6ST2, HSD17B13, IGFBP2, INHA, JUNB, KANK3, KIAA0040, KLF2, KLF4, KLF9, LAMB3, LAMP3, LGI2, LRRFIP1, LUZP2, LYPD5, MCTP1, MGLL, MGP, MIF, MTMR7, MYO16, MYZAP, NAPSA, NEK2, NELL1, NOS2, NOXO1, NTN4, ODC1, P2RY14, PALM3, PCDH10, PHGDH, PIK3C2G, PKHD1L1, PODNL1, PPP1R3B, PROM2, PRSS23, PTHLH, QRFPR, RALGPS2, ROS1, RRAS, S100G, SAG, SCEL, SCG5, SCNN1A, SDS, SEL1L3, SEMA6D, SERPINE1, SERTM1, SFRP4, SFTPA1, SLC1A1, SLC1A6, SLCO1B3, SLITRK5, SNAP91, SOX5, SOX9, SPOCK2, SPON2, SRGN, ST6GALNAC5, ST8SIA2, STK32A, STK32B, SUSD4, TFF2, THBD, TMEM132C, TMEM165, TMOD1, TOX, TRIM71, TRPM3, TTC22, UCHL1, VCAN, WNK2, WNT11

Column: 10142_2023_1050_MOESM2_ESM.xlsx-Table_S1i_WT_Dist_termv120-Unnamed_1
Caption: ≤ 1.5 fold change (log2 ± 0.58) and an adjusted p-value ≤ 0.001 (Tables **S1**)  Supplementary file2 (XLSX 8206 KB)
Genes (665): ABCA3, ABCB6, ABCC9, ABHD3, ABI2, ABI3, ABI3BP, ACADVL, ACOD1, ACSL5, ACSL6, ACSS1, ACSS2, ACSS3, ADAM12, ADCYAP1R1, ADGRE1, ADGRE5, ADGRL3, ADIPOR2, ADIRF, ADM, ADRA2A, AGER, AGTR1, AHR, AHSP, AIF1, AKAP7, ALAS1, ALAS2, ALKBH5, AMIGO2, ANGPT1, ANGPTL2, ANK1, ANKRD1, ANO1, ANP32E, ANXA3, AOX1, AP1M2, APBB1IP, AQP5, AQP9, ARHGAP20, ARHGAP30, ARHGEF3, ARHGEF5, ARL11, ARMCX2, ARPC1B, ASIC2, ASL, ASXL3, ATF3, ATP13A4, ATP1A1, ATP1B2, ATP1B3, ATP2A3, ATP2C2, ATP6V0D1, B3GALT1, B3GNT5, B4GALT6, BAMBI, BCL2A1, BCL2L15, BEAN1, BEGAIN, BIN2, BLVRB, BMP2, BMP5, BMP6, BRINP3, BSPRY, BTK, C1QA, C1QB, C1QC, C3, C4BPA, C5, C5AR1, C6, C7, CA4, CA9, CACNA1D, CACNA1G, CACNA2D1, CALCOCO2, CAP2, CAPN3, CARD11, CARMIL1, CBLB, CC2D1B, CCDC171, CCND3, CCNG2, CCR7, CD22, CD244, CD53, CD59, CD5L, CD79A, CD9, CDC42BPG, CDH12, CDH18, CDH24, CDH7, CDK17, CDK2AP2, CDKN1C, CELF6, CEMIP2, CEP68, CFI, CFP, CHI3L1, CHKA, CHRM3, CHST15, CLCN4, CLDN11, CLDN15, CLDN18, CLDN7, CLEC11A, CLEC4G, CLTB, CNMD, CNTNAP4, COL11A1, COL15A1, COL26A1, COL4A3, COL4A4, COL4A6, COL7A1, COL8A2, COL9A3, COLEC12, CORO1A, CPO, CPT1A, CR2, CRABP1, CRAT, CREB3L3, CRISPLD1, CRMP1, CSF1R, CSF3R, CTNS, CTSA, CTSC, CTSH, CTSK, CTSS, CTSZ, CXCL16, CXCR4, CYBB, CYGB, CYP17A1, CYSTM1, DAPK2, DBI, DBX2, DCAF16, DCC, DDAH2, DENND3, DES, DHRS3, DIO2, DLK1, DOCK2, DOK3, DOK4, DPEP1, DSTN, DTNA, DTNBP1, DUSP14, DUSP16, DUSP2, DZIP1, DZIP3, EFNB3, EFS, EHHADH, ELMO3, EMCN, EMILIN2, ENPEP, ENPP5, EPAS1, EPC2, EPHA3, EPHA7, EPSTI1, EPYC, ETV1, EXOC3L4, FABP3, FAM124B, FAM167B, FAM171A2, FAM171B, FAT3, FBN3, FCER1G, FGD2, FGD3, FGF10, FILIP1, FKBP5, FMNL1, FMNL3, FOXL1, FRRS1L, FSBP, FSTL3, GABRP, GAS2, GATA5, GBGT1, GCAT, GJB1, GLI1, GLRX5, GLUL, GNAI1, GPC5, GPR153, GPX1, GRIA1, GRIA3, GRID2, GRM7, GRN, GSTA1, GULP1, HAS3, HBM, HCK, HCLS1, HERPUD1, HFM1, HGF, HK3, HMGCLL1, HMOX2, HOXB5, HPGD, HPSE, HRC, HS6ST2, HSD17B11, HSPB8, HTATIP2, ICAM3, ICMT, IFI30, IFI35, IGDCC4, IGF2, IGF2BP1, IGFBP2, IGFBP7, IGSF5, IL10RA, IL1RN, IL20RA, IL2RG, IL4R, IL7R, IMPACT, INSIG1, IRAK1, IRF1, IRF5, ISLR, ISYNA1, ITGAL, ITGAM, ITGB2, ITGB6, ITGB7, IVNS1ABP, JRKL, JUNB, KBTBD7, KCND3, KCNIP3, KCNJ11, KCNN1, KCNT2, KCTD12, KIAA0408, KIF1C, KIT, KITLG, KLF9, KLHL4, KLHL40, KRT18, KRT7, KRT8, KRTCAP3, LAMA1, LAT2, LCP1, LGALS3, LGMN, LGR5, LIPA, LIX1L, LMNA, LOX, LOXL4, LPAR4, LPAR6, LPIN2, LPO, LRCH2, LRG1, LRP4, LRRC25, LRRC8D, LRRN3, LRRN4, LSR, LUZP2, LY86, LYN, LYVE1, LYZ, MAB21L3, MACC1, MAG, MAL2, MAMLD1, MAP3K5, MAP9, MARCHF1, MARCKSL1, MARCO, MBNL2, MBP, MBTD1, MCEMP1, MCF2, ME1, MEIS2, MEOX2, MEX3A, MFSD12, MIER1, MILR1, MIXL1, MKRN2OS, MLLT3, MLPH, MMP16, MOXD1, MRC1, MREG, MRPS25, MS4A7, MS4A8, MSR1, MTCL3, MUC15, MVP, MX2, MYCN, MYL6, MYO1F, MYO1G, NALCN, NAPSA, NBEA, NCAM1, NCF4, NCKAP5, NECTIN2, NEO1, NFAM1, NFE2L3, NHS, NKAIN1, NLGN2, NLGN3, NOXO1, NPC1, NPC2, NPTX2, NRCAM, NTHL1, NTS, NUPR1, NYX, OBSCN, OGA, OGN, OLFM2, OLFM3, OLFML2B, OPCML, P2RY13, P4HA2, PABPC5, PAK3, PAMR1, PAQR9, PARP8, PARVG, PCDH10, PCDH18, PCED1B, PCK2, PCSK7, PDE1A, PDGFRA, PDK4, PDLIM1, PER1, PFKFB4, PGM5, PGP, PHEX, PHIP, PLA2G10, PLAGL1, PLAUR, PLCB1, PLCB2, PLEKHB1, PLK2, PLN, PLPP2, PLVAP, PLXNA2, PNMA2, PNOC, POC1A, POR, PPA1, PPIP5K2, PPM1K, PPP1R3C, PPP2R3A, PRADC1, PRDM1, PRDM6, PRDX5, PRDX6, PRF1, PRG4, PRR16, PRSS8, PRTFDC1, PRTG, PRX, PSIP1, PSMB10, PSTPIP2, PTCH2, PTGER1, PTGR1, PTGS1, PTPN6, PTPRC, PTPRD, PTPRE, PTPRJ, PURG, PUS7, PXDC1, RAB32, RAB37, RAC2, RALGPS2, RASAL1, RASL11B, RBM4B, RCAN1, REEP2, REXO2, RFTN2, RGS10, RGS5, RHAG, RHOG, RHOJ, RIMKLB, RIPK3, RND1, RND3, RNF150, RNF34, ROBO2, ROR1, ROS1, RRAGD, RSPO2, RTL1, RUNX1T1, RUNX3, S100A11, S100A4, SAMHD1, SAR1A, SAXO6, SCGB1A1, SCML2, SCNN1A, SCNN1B, SCNN1G, SDF2L1, SDS, SEC11C, SELENBP1, SELL, SELPLG, SEMA3D, SEMA6C, SERINC2, SERPINE1, SFRP2, SFRP5, SFTA2, SFTPA1, SFTPB, SFTPC, SHISA5, SIRPA, SLC11A1, SLC15A2, SLC16A6, SLC22A1, SLC22A17, SLC22A5, SLC25A20, SLC25A27, SLC27A4, SLC2A3, SLC31A2, SLC37A2, SLC4A1, SLC6A6, SLC8A1, SLITRK4, SLITRK5, SLITRK6, SMAD9, SMIM43, SNED1, SOD1, SOX11, SOX12, SP4, SPAG4, SPARCL1, SPHKAP, SPI1, SPIN4, SPINK1, SPINT1, SPRY3, SQOR, SRGN, SRXN1, SSUH2, ST14, ST8SIA2, ST8SIA4, STAR, STMN1, STRIP2, STXBP2, SUSD3, SVEP1, SYK, TALDO1, TBXAS1, TCN2, TCTN2, TENT5B, TFF2, TFPI, TGFB3, TGFBI, TGM2, THBS2, THEMIS2, TIAM1, TIMP4, TLCD2, TLE6, TM7SF2, TMCC2, TMED3, TMEM100, TMEM139, TMEM141, TMEM182, TMEM200A, TMEM229B, TMEM45A, TMEM97, TMTC2, TNFRSF12A, TNFRSF1B, TNFRSF21, TNFSF13B, TNNT2, TOR3A, TPD52, TRAM1L1, TRIM10, TRIM71, TRPC1, TRPM4, TRPS1, TRPV6, TSPAN15, TSPO, TUSC3, TYRO3, TYROBP, UACA, UBTD2, UCHL1, UCP2, UCP3, UNC5C, UNC5CL, UNC80, UPP1, USP4, VANGL2, VASH2, VPS37D, VWA5A, WIPI1, XAF1, ZBP1, ZBTB12, ZC3H6, ZEB2, ZFP36, ZFP37, ZFPM2, ZNF275, ZNF423, ZNF568

Column: 10142_2023_1050_MOESM3_ESM.xlsx-Table_S2a_CF_Prox_80v65-Unnamed_1
Caption: 1.5 fold change (log2 ± 0.58) and an adjusted p-value ≤ 0.001 (Tables S1, **S2**)  Supplementary file3 (XLSX 8754 KB)
Genes (7): ADRA1A, BLK, CLDN18, HSPA1A, SFTPB, SFTPD, TPSB2

Column: 10142_2023_1050_MOESM3_ESM.xlsx-Table_S2b_CF_Prox_100v80-Unnamed_1
Caption: 1.5 fold change (log2 ± 0.58) and an adjusted p-value ≤ 0.001 (Tables S1, **S2**)  Supplementary file3 (XLSX 8754 KB)
Genes (9): AIF1L, CLDN18, GSTA1, JAKMIP2, MUC13, SLC1A1, SLC6A12, SMOC2, UGT2A1

Column: 10142_2023_1050_MOESM3_ESM.xlsx-Table_S2c_CF_Prox_120v100-Unnamed_1
Caption: 1.5 fold change (log2 ± 0.58) and an adjusted p-value ≤ 0.001 (Tables S1, **S2**)  Supplementary file3 (XLSX 8754 KB)
Genes (49): ACSL6, AOX1, ATP6V0A4, ATP6V1C2, BPIFB1, C3, CFHR5, CHI3L1, DPP4, FBN3, FMO3, HIGD1B, HS6ST2, HSD17B13, ITLN1, KCNN4, KNG1, LPO, MAPK8IP1, MINAR1, MLPH, MS4A8, MUC13, NAPSA, NRIP3, NT5E, PDE6A, PIGR, PROM2, PRSS23, RIMKLA, S100G, SCGB1A1, SDR16C5, SERPINE1, SERTM1, SFTPA1, SFTPD, SLC18A3, SLC34A3, SLC5A5, SLC6A12, SP5, STK32B, TFF2, TLCD2, TMC5, TRIM71, UGT2A1

Column: 10142_2023_1050_MOESM3_ESM.xlsx-Table_S2d_CF_Prox_termv120-Unnamed_1
Caption: 1.5 fold change (log2 ± 0.58) and an adjusted p-value ≤ 0.001 (Tables S1, **S2**)  Supplementary file3 (XLSX 8754 KB)
Genes (136): ABCA4, ABCG4, ADAM19, ADAMDEC1, AKR1C3, ALAS2, ALPK3, ANO4, ARHGAP11A, ASPM, AURKA, AURKB, B2M, BIRC5, BRCA1, BUB1, C7, CA4, CACNA1G, CALCOCO2, CCNA2, CCNB1, CCNB2, CCNF, CDC20, CDC6, CDCA2, CDCA3, CDCA8, CDKN3, CENPA, CENPE, CENPF, CENPN, CENPW, CEP55, CHRDL2, CHRM4, CIT, CKAP2, CLDN6, CLSPN, CNMD, COL28A1, COL8A2, CPNE6, CRMP1, CYSTM1, DEPDC1, DLGAP5, DPP4, DUSP1, E2F8, EBF4, EFS, ENPEP, EZH2, FANCD2, FBN3, FCER2, FCGR3A, FKBP5, FOS, FSTL5, GPX3, GRIA1, GTSE1, HCK, HS6ST2, KCND2, KCNIP1, KCNN4, KCP, KCTD12, KIF11, KIF14, KIF15, KIF18B, KIF20A, KIF22, KIF23, KIF2C, KIF4A, KIFC1, KLF9, LAMC3, LCP1, LYSMD2, LYVE1, MAP1A, MARCO, MATN2, MCM2, MMP17, MYBL2, MYH11, MYOCD, NALCN, NDC80, NEK2, NOSTRIN, NTN3, NUSAP1, OPRL1, PCLAF, PDK4, PHACTR3, PIMREG, PKHD1L1, PLAUR, PNOC, PRC1, PTCH2, PTGIS, RACGAP1, RECQL4, RRM2, SGO1, SHCBP1, SHISA3, SLC5A5, SLC6A12, SPAG5, STAG3, STK32B, STX1A, TIMP4, TMEM121B, TMEM132C, TNFSF18, TOP2A, TPX2, TROAP, TTK, UBE2C, UHRF1

Column: 10142_2023_1050_MOESM3_ESM.xlsx-Table_S2f_CF_Dist_80v65-Unnamed_1
Caption: 1.5 fold change (log2 ± 0.58) and an adjusted p-value ≤ 0.001 (Tables S1, **S2**)  Supplementary file3 (XLSX 8754 KB)
Genes (16): ADRA1A, BMP5, C2, CACNA1D, CPM, DPEP2, FER1L6, HS3ST1, LAMA3, MYBPC3, NGFR, SFTPB, SFTPD, SLC34A2, SPP1, TPSB2

Column: 10142_2023_1050_MOESM3_ESM.xlsx-Table_S2g_CF_Dist_100v80-Unnamed_1
Caption: 1.5 fold change (log2 ± 0.58) and an adjusted p-value ≤ 0.001 (Tables S1, **S2**)  Supplementary file3 (XLSX 8754 KB)
Genes (26): AQP5, BCAT1, BDKRB1, CCDC190, CLDN18, CLSTN3, FBP1, GPRC5A, GRAMD2A, GRIA1, GSTA1, HOPX, HS3ST3A1, IGDCC3, LAMB3, MALL, OAS1, PON3, S100A2, SCNN1B, SFTPA1, SFTPD, SLC1A1, SLC6A12, STK32B, TMPRSS2

Column: 10142_2023_1050_MOESM3_ESM.xlsx-Table_S2h_CF_Dist_120v100-Unnamed_1
Caption: 1.5 fold change (log2 ± 0.58) and an adjusted p-value ≤ 0.001 (Tables S1, **S2**)  Supplementary file3 (XLSX 8754 KB)
Genes (111): ABHD3, ACSL6, ADAMTS18, ADAMTS6, ADRA2A, AIF1L, AOX1, AQP5, ARHGEF19, ASXL3, ATP13A4, ATP1B1, ATP6V1C2, C2, C3, CBX2, CCDC141, CCN2, CCR4, CDH6, CDKN2B, CDO1, CFHR5, CHI3L1, CHRM3, CLSTN3, CNMD, COL2A1, CPO, CRABP2, CRYAB, CXCL8, DPEP1, DPEP2, DPP4, DTNA, EHD4, FBN3, FCGR3A, FGF20, FGFR2, FOXP2, GADD45G, GIPC2, GRIP1, GSTA1, HIGD1B, HOPX, HPSE2, HS6ST2, HSD17B13, IGSF9, IRX3, IRX4, IRX6, KNG1, LAPTM5, LIPM, MAPK8IP1, MINAR1, MIXL1, MLPH, MYO16, NAPSA, NPC2, NRIP3, NTN4, NUSAP1, PALM3, PCDH15, PDE6A, PDGFB, PDLIM1, PI16, PIGR, PON1, PON3, PROM2, PRSS23, RIMKLA, RIPK3, RNF207, RRM2, S100A2, S100G, SALL4, SCEL, SCGB1A1, SERPINE1, SERTM1, SFTPA1, SFTPD, SLC1A1, SLC1A6, SLC6A12, SLCO1A2, SOX9, SPOCK2, SQOR, SRGN, ST8SIA2, STEAP4, STK32B, SUSD4, TFF2, THBD, TRIM71, UCHL1, UGT8, WFDC1, WFDC2

Column: 10142_2023_1050_MOESM3_ESM.xlsx-Table_S2i_CF_Dist_termv120-Unnamed_1
Caption: 1.5 fold change (log2 ± 0.58) and an adjusted p-value ≤ 0.001 (Tables S1, **S2**)  Supplementary file3 (XLSX 8754 KB)
Genes (558): ABCC1, ABCC5, ACP5, ACSM3, ACTA2, ACTG2, ACVR2B, ADAM12, ADAM19, ADAMTS18, ADAMTS20, ADAMTS4, ADAMTS6, ADAMTS9, ADCY3, ADD2, ADGRD1, ADGRL1, ADH1C, ADIRF, AGT, AIF1, AKR1C3, ALDH1A3, ALDH2, ALPK3, AMOTL1, ANGPTL2, ANKRD37, ANLN, ANO4, APOE, ARHGAP11A, ARHGAP33, ARHGEF39, ARL10, ARRDC2, ASAH1, ASL, ASPM, ATAD2, ATP5ME, ATP6V1C2, AURKA, AURKB, AVPI1, B2M, B3GALT1, BATF3, BCL2A1, BICDL2, BIRC5, BLVRB, BMPER, BRCA1, BRI3, BTG1, BTK, BUB1B, C1QA, C1QB, C1QC, C1QL1, C1QTNF7, C7, CA4, CACNA1D, CACNA1G, CALCOCO2, CBX2, CCDC107, CCDC141, CCNA2, CCNB1, CCNB2, CCNE2, CCNF, CD22, CD3D, CD3E, CD3G, CD53, CD5L, CD79A, CD8A, CDC20, CDC6, CDCA2, CDCA3, CDCA8, CDH11, CDH12, CDH24, CDK1, CDK5R1, CDKN3, CDYL2, CELSR3, CENPA, CENPE, CENPF, CENPK, CENPL, CENPN, CEP164, CEP55, CEP72, CEP85, CFD, CFP, CHAF1A, CHAT, CHD5, CHMP4B, CHRNA3, CHST3, CIT, CITED2, CKAP2, CKAP2L, CKB, CKMT2, CLCN2, CLDN3, CLDN6, CLEC1A, CLEC2L, CLEC3B, CLEC4G, CLSPN, CMBL, CNBP, CNMD, CNN1, CNTNAP4, COL11A1, COL25A1, COL27A1, COL28A1, COL8A2, CORO1A, COXFA4L2, CR2, CRMP1, CTHRC1, CTSS, CTSZ, CTTNBP2, CXCL16, CXCR2, CYSTM1, DCC, DCLRE1B, DDIT4, DEPDC1, DEPDC1B, DGKI, DHRS7, DIAPH3, DLGAP5, DNA2, DNAJC1, DNMT3A, DPEP1, DPM3, DPP10, DTNBP1, DUSP1, DUSP26, DZIP1, E2F1, E2F3, E2F7, E2F8, EBF4, ECI1, ECT2, EFNB3, EFS, EGLN3, EIF3H, EIF4EBP1, EMC1, ENC1, ENPEP, ENPP6, EPB41L3, EPCAM, EPHB2, ERCC6L, ERICH2, ESCO2, ESPL1, ETV4, EXO1, EZH2, EZR, FABP5, FADS1, FADS2, FAM13A, FAM171A2, FAM180A, FANCD2, FANCI, FAR2, FAT3, FBN3, FBXO5, FCER2, FCGR3A, FGF18, FGL2, FKBP5, FKBP6, FOS, FOXM1, FYB1, GABBR1, GADD45A, GAS2L3, GINS1, GLI1, GLI2, GLT1D1, GMFG, GNRHR, GPC2, GPR137C, GPR173, GPX1, GPX3, GREB1, GRIA1, GRID2IP, GSDME, GSN, GSTM3, GTF2A2, GUCA1A, HCK, HCRTR1, HDX, HGFAC, HIGD1B, HJURP, HMGA2, HMGB3, HMGCS1, HMOX2, HOPX, HS3ST1, HTRA4, IER3, IFI16, IFI30, IGDCC3, IGDCC4, IGSF9, IL16, IL1RN, IL2RG, IL7R, ING1, IQGAP3, ITGA11, ITGB2, ITPKA, JPH2, JUN, KANK1, KANK4, KCNAB1, KCNB2, KCND2, KCND3, KCNIP2, KCNJ15, KCNN4, KCP, KCTD12, KCTD15, KIF11, KIF14, KIF15, KIF18B, KIF20A, KIF22, KIF23, KIF2C, KIF4A, KIF7, KIFC1, KLF15, KLF9, KNL1, LAMA1, LAT2, LCP1, LCP2, LDLR, LENG1, LGALS3, LHFPL2, LHX6, LMNB1, LPAR4, LRP8, LRRC25, LST1, LUZP1, LUZP2, LY86, LYSMD2, LYVE1, MAB21L3, MAMLD1, MAP1A, MAP1B, MARCO, MASTL, MATN2, MCAM, MCF2, MCM2, MED24, MIF, MILR1, MIS18A, MKI67, MPDZ, MPST, MS4A7, MS4A8, MSI1, MUSTN1, MVB12A, MXRA5, MYBL1, MYBL2, MYH11, MYOCD, MYRIP, NAALAD2, NANOS3, NCAM1, NCAPG2, NCF4, NDC80, NEIL3, NEK2, NEO1, NES, NEURL1, NEURL1B, NFAM1, NFATC4, NFKBIA, NKX2-1, NLGN3, NLGN4X, NOSTRIN, NOXO1, NPC2, NPW, NR4A1, NRROS, NUPR1, NUSAP1, NYNRIN, OPRL1, PAK3, PARPBP, PARVG, PCLAF, PDK3, PDK4, PHACTR3, PHGDH, PIEZO2, PIF1, PIK3R6, PIMREG, PLAUR, PLBD1, PLEK, PLEKHG2, PLK1, PMCH, POLE, PON1, PON3, POR, PPDPF, PPP1R14A, PPP1R1B, PPRC1, PRC1, PRDM1, PRND, PRR11, PRR15L, PRTG, PSMB8, PSMB9, PSTPIP1, PTCH2, PTGFRN, PTGIS, PTGR1, PTPRC, PYGL, RAC2, RACGAP1, RAD51, RAD51AP1, RAD54L, RAMP1, RBL1, RCOR1, RDH10, RECQL4, RGS1, RGS10, RHOBTB2, RPL13, RPL15, RPL19, RPL22, RPL29, RPL31, RPL34, RPL35, RPL36, RPL39, RPLP1, RPLP2, RPS10, RPS7, RPS9, RRM2, RTN4RL1, RUMY1, RUNX1T1, S100A13, S100A2, SAT1, SCGB1A1, SCML1, SCML2, SCML4, SCNN1G, SDS, SEC24D, SELL, SELPLG, SEPTIN11, SEPTIN3, SGO1, SH3PXD2B, SH3YL1, SHCBP1, SHISA3, SLC11A1, SLC16A11, SLC29A4, SLC2A10, SLC38A3, SLC4A1, SLC6A12, SLIRP, SLITRK4, SMC2, SMO, SNAI1, SNCG, SOD1, SOX11, SOX12, SPAG5, SPI1, SPIC, SPIN4, SPINT2, SQOR, SRF, SRGN, SRRM5, SSUH2, ST8SIA1, STAG3, STC1, STX19, STX1A, SUCNR1, SUSD3, SYT14, SYTL1, TBC1D10A, TBC1D24, TCF19, TCHP, TCN1, TCP11L2, TES, TFF3, TGFB2, THBS1, THBS2, THRSP, TICRR, TIMELESS, TIMP4, TIPE2, TMEM132C, TMEM163, TMEM182, TMEM221, TMEM266, TMSB4X, TNC, TNFSF18, TNNI2, TOM1L1, TOP2A, TP53I11, TPD52L1, TPT1, TPX2, TRAF3IP3, TRAPPC5, TRERF1, TROAP, TSC22D3, TSPAN18, TTK, TUBA4A, TYROBP, UBC, UBE2C, UCP2, UHRF1, UNC5C, VASH2, VCAN, VNN2, WASF2, WDR36, WDR62, WEE1, WNT3, YPEL3, ZBTB39, ZC3H7B, ZFP36, ZFPM2, ZNF367, ZNF483
